Paper: PMC11847224
Source: Rummagene, which extracts columns of genes from supplementary tables. Genes are given as human symbols even where the study used another organism, and not in the table's order.

Column: main.nxml-Table_1-Names
Genes (6): ENPP1 EPS8 GAPDH GPD1L INPP4B THRB
